Paper: PMC3704223
Gene lists read by software from the paper's tables and supplementary files (Rummagene). Names were converted to human gene symbols, whatever the organism studied; row order is not kept.

Column: v1.xml-Table_2-rsID
Genes (14): TBC1D32 VCF2 ACACB H2BW2 ATP2C2 DUX1 ARID4A COX4I2 PSG4 LGALS14 ZNF717 HYKK NLRP8 FLG

Column: v1.xml-Table_2-Gene
Genes (19): CDC27 RPGRIP1 GOLGA6C SCN1A DNAI3 ZNF440 SLC5A11 SHROOM3 TMC2 ARSD POTEC MYRIP CCDC146 SYT8 PNPLA5 TACC2 TNFRSF19 GALNT8 MMUT

Column: v1.xml-Table_3-rsID
Genes (12): NALF2 ZNF814 NBPF10 CTBP2 VCF2 CYP3A43 MUC6 ZRANB1 ZNF233 NBPF14 CFAP141 OR52A1

Column: v1.xml-Table_4-Gene_s
Genes (11): CDC27 ZNF717 NBPF12 HLA-DRB1 ARSD CFTR TSBP1 KIR2DS4 CTBP2 VCF2 ANKRD30BL

Column: v1.xml-Table_6-Unnamed_1
Genes (27): CNTNAP3B SLC5A11 PDIA2 MASP1 DNAH7 RPGRIP1 CPNE1 BEST3 IRF5 AASDH AHSG ZNF233 KIR3DL1 ZNF440 PTPN9 CARD8 PNPLA5 KIF23 ADH6 KCNMB3 AGMO TBC1D32 TNFRSF19 LGALS14 CENPE TMC2 SF1
